Paper: PMC4313872
Gene lists read by software from the paper's tables and supplementary files (Rummagene). Names were converted to human gene symbols, whatever the organism studied; row order is not kept.

Column: NIHMS630249-supplement-9.xlsx-GP-77_samples-data_final_list_v-Gene
Genes (31): ZRSR2 CREBBP SNX25 MECOM GNAS JAK2 MBD1 GUCY1A2 ASXL1 ASXL2 SF1 SETBP1 PPM1D RICTOR SOS1 TET2 IDH2 ATM PRKDC SF3B1 HDAC4 CDKN2A AXL SH2B3 DIDO1 NOTCH3 CBL TP53 BCORL1 DNMT3A MYLK

Column: NIHMS630249-supplement-8.xlsx-Sheet1-Gene_Name
Genes (551): MDM4 FANCD2 FGFR2 DDX5 ELOC H4C5 SLC22A2 PIK3C3 ABCB1 FGF10 ACVR2A AURKA PRDM1 KDR RNF43 BRWD3 TLK2 NEIL1 PALB2 PAK3 FANCA ADNP PCDH10 ARID1A ESR1 PDSS2 SMC1A JAK3 FGF19 GSK3B HDAC4 APOL2 CD79A CDKN2A CYP3A4 RPS15 EZH1 BTK QKI PARP4 BRCA2 MRE11 CDK6 GRIN2A LRP2 SGK1 MPL SERPINB13 RHBDF2 MCL1 KRAS STK11 ACVR1B KMT2B CDK4 ATP5F1B MTHFR ASXL2 CHD8 SUZ12 TOP1 EPHB2 DOT1L RPL22 CTNNA1 FGFBP1 FANCC STAT4 EME2 ROS1 GATA1 FCGR3A STX2 H1-4 RBM10 HLA-B ERCC2 SMARCA4 RHOA PARP1 PARP3 FGF14 PAK5 ERG DDX3X MYD88 MED12 ETV5 KIT CARD11 IGF1R RAC1 CCND3 PARP2 PDK1 HGF CDKN1A USP9X KMT2D SOS1 SLC19A1 NBPF1 RXRA HLA-A MYCL PML SMAD2 LRRK2 BTG1 PPP2R1A VHL SOD2 ZNF703 IGF2 SRSF2 MYCN CHUK PIK3CA CDKN1B ACO1 KIF5B ABL2 PBRM1 ATRX MAP2K1 ITPA IPO7 IRS2 MET SPRY4 KEAP1 NPM1 FOXQ1 ZFHX3 XPO1 BARD1 BABAM2 KMT2C EZR DDR1 PNRC1 ABCC2 POLD1 CDH1 MORC4 CDKN2C GNB1 AKT3 ASXL3 CBLB CNKSR1 NFE2L2 PORCN VANGL2 WAC NTRK2 NIBAN2 MUTYH ESR2 MAP4K1 ERBB3 CDKN2B REL AXIN2 SH2B3 CBL BAP1 TPX2 FOXL2 ARL11 RASA1 TMPRSS2 CRLF2 NKX2-1 PRKAR1A TENT4B RAD52 CTNNB1 TBL1XR1 CNBD1 GATA3 SDHD AXL SF1 RPA1 CRKL MGA FGFR4 SIRPA NOTCH4 FGF12 EPHB6 GNAQ CREBBP FANCG FOXA2 STK38 RARA HLA-G AZGP1 EIF2S2 CYP1B1 KLHL6 INHBA NBN TIMM17A MSH6 SIN3A TYR POLQ ALOX12B TSC2 PTEN DCAF6 TRAF3 UMPS NF2 CTCF ECSCR DNMT1 BCL2 ATR CD79B PTPRC FZD1 FGF6 RALY CENPL PIK3C2G MEF2B EZH2 PIK3R2 NRAS HRAS MAP2K2 TRRAP SOX9 TSC1 DIAPH1 VEZF1 NUP93 NTN4 MAP3K1 LIFR BRCA1 TSHR RHEB H3-5 CUL4B MTOR HSP90AB1 CDK8 ABCG2 GNAS NQO1 RUNX1T1 ADGRA2 CAP2 DNER CSF1R EPHA5 MXRA5 RPL5 PMS2 GAB2 CDK12 SULT1A1 TGFBR2 CCND1 ARFRP1 DIS3 RAB40A NF1 MITF MAP4K3 DPYD TP53BP1 ETV4 ZNF217 NSD1 PLCG2 H1-2 RPS14 PRKDC H3-3A WT1 FAT3 B2M KDM6A MBD1 MYC CBFB SIRT4 RPTOR CD70 MAP2K4 ODAM EGFR H3C2 COMT ALKBH6 BLM PHF6 POLE NTRK3 SMAD3 WNK1 ARID1B MDM2 JUN BCORL1 PPP6C SPOP SNX25 IKBKE SOX2 ITGAV APC SETBP1 DNMT3A EXT1 CHEK1 U2AF2 PIK3CG TNFRSF14 STAG2 RAD50 AXIN1 DLC1 SMARCB1 MAP3K13 CYP3A5 MEN1 RBMX FGFR1 CYP2C19 RAD54L EPHA3 DDX11 DDR2 SRC FGF23 AJUBA PDGFRB SMARCD1 ING1 TPMT GNA11 SDHAF2 RUNX1 ETV1 GRM3 PPM1D GATA2 AR EML4 TFG BCL2L2 CERS2 MNDA RB1 PTCH1 ELF3 CDH12 SOX17 ZRSR2 TP53 JAK2 NRP2 RAD51B RAD51D BAK1 CASP8 MAPK8IP1 PDCD2L LRP1B KDM5A INPPL1 EPHA2 EIF4A2 ACVR2B U2AF1 TNF WHR1 PAX5 CUX1 IKZF1 KAT6A MYB SLCO1B3 FANCE RAD51C SDHB FANCI OTUD7A ARHGAP35 FANCF SETDB1 SPEN CIC APCDD1 FLT4 MSH2 GPS2 CCNE1 ERBB2 EMSY MAN1B1 FLT1 BCL6 B4GALT3 TLR4 CYP17A1 CEBPA IL7R BRAF CDC27 NTRK1 MECOM FOXA1 NAV3 FLT3 TNFAIP3 MAPK1 ATM MYLK ARAF RIT1 TIPARP INHA SUFU TBC1D12 ASXL1 MLH1 CD1D RAD21 ABCC4 SF3B1 EGR3 NOTCH3 PTPRD DIDO1 FGF7 AKT1 CHD4 AMER1 TCF7L2 PRSS8 SOX10 PDGFRA PCBP1 EPHB1 RICTOR CRBN CCND2 AKT2 BRIP1 HAUS3 ZRANB3 ERBB4 RPS2 CBLC ABL1 TYMS AURKB LMO1 POU2F2 TBX3 FANCL JAK1 NOTCH2 H2BC5 RET SMAD4 TRAF7 CEP76 CHEK2 SDHC CYP2C8 RAF1 MAP3K15 EPPK1 TSHZ2 GNA13 TSHZ3 BCR ALK GUCY1A2 XRCC3 FCGR2A EIF3A BCOR HNF1A KLF4 SYK WASF3 SETD2 CDH18 BACH1 TENT5C IDH1 CDC73 IRF4 SOCS1 PTPN11 KDM5C NFKBIA EP300 FAT1 EWSR1 HIF1A FCGR1A PRLR CCN6 FUBP1 BCL2L11 FANCM PIK3R1 MEF2A ARID5B PRPF40B POU2AF1 TET2 FGF4 FGF3 DAXX BCLAF1 UGT1A1 NOTCH1 MED23 ETV6 RAD51 IGF1 CYLD RUNX3 MC1R NCOR1 KMT2A ALPK2 TAF1 IDH2 CYP2D6 ARID2 XRCC2 SMC3 SMO FBXW7 CUL4A PDAP1 GSTP1 FGFR3

Column: NIHMS630249-supplement-13.xlsx-Sheet1-gene_name
Genes (6): TET2 GNAS DNMT3A ASXL1 JAK2 SF3B1
